Source: Rummagene, which extracts columns of genes from supplementary tables. Genes are given as human symbols even where the study used another organism, and not in the table's order.

Genes (6): AKT1, CASP3, IL6, PTGS2, TNF, TP53
Column: ECAM2021-9929093.nxml--Name
Caption: an active ingredient-core target-key pathway network, which contained 41 nodes and 108 edges (Figure **6**)  Core targets obtained from ingredient-target-pathway networkPTGS2CASP3TP53IL-6TNFAKT1

Genes (10): AKT1, CASP3, EGFR, IL6, JUN, MYC, PTGS2, TNF, TP53, VEGFA
Column: ECAM2021-9929093.nxml--Gene_symbol
Caption: an active ingredient-core target-key pathway network, which contained 41 nodes and 108 edges (Figure **6**)  Core targets obtained from ingredient-target-pathway networkPTGS2CASP3TP53IL-6TNFAKT1

Paper: PMC8195671
